Paper: PMC3578131
Gene lists read by software from the paper's tables and supplementary files (Rummagene). Names were converted to human gene symbols, whatever the organism studied; row order is not kept.

Column: v1.xml-Table_2-Gene
Genes (9): C6 DDX54 ENPP3 KDM4C PCSK5 SCUBE1 SHANK2 SLC30A4 TMEM18

Column: v1.xml-Table_3-Gene
Genes (44): ADAMTSL1 ALDH1A3 ARHGAP18 BCL2L10 BSND C6 CDH13 CMIP CNTN4 CSMD1 CTNND2 DENND2A DYNC1I1 ESRRG GLIS3 IGSF21 KATNIP KIF26B LAMB1 LMNTD1 LRP1B LRRK1 MKRN1 MSI2 NELL1 NPAS3 PCSK5 PRKG1 PTPRN2 RBFOX1 RDH10 RORA SCUBE1 SLC39A11 SLCO3A1 SORCS2 SYNE1 THRB TPCN1 TTLL12 USP47 WDR1 WWOX ZFP69B
